Paper: PMC10315720
Gene lists read by software from the paper's tables and supplementary files (Rummagene). Names were converted to human gene symbols, whatever the organism studied; row order is not kept.

Column: CAM4-12-13586-s001.xlsx-Supp_Table_1-Supplementary_Table_1
Caption: total of 68 genes were significantly upregulated in the Altered group (Figure 2A, Table **S1**)  Table S1  Click here for additional data file
Genes (65): ACAT2 ACTN1 ADARB1 ANKRD1 APBB2 AREL1 CARD10 CCND1 CDCA4 CDH13 CEP78 CHAC2 COL4A2 CPNE7 CXXC5 ERH ETV4 FADS1 FADS2 FADS3 GAS6 GBX2 GDF6 HMGB3 HS6ST1 HTR1D IGFBP3 JAG2 JPH2 L3HYPDH LRRC3 MC5R MTCL1 MXRA7 MYL12A NDST1 NHS NKAIN4 NOG NPPB NPR3 NRP2 NXN OXTR PFKP PKP4 PPP5C PROSER2 PTPRD PXDN RFLNB RUSC2 SCD SDC2 SOX11 SREBF2 STC2 TBX1 TENM2 TMEM237 TP53I11 TPM1 TSPAN9 WNT5B WWC3
